Gene lists read by software from the paper's tables and supplementary files (Rummagene). Names were converted to human gene symbols, whatever the organism studied; row order is not kept.

Genes (100): A2M, ADIPOQ, AFM, AGT, AMBP, APOA1, APOA2, APOA4, APOB, APOC1, APOC3, APOD, APOE, APOF, APOH, APOL1, APOM, ATRN, AZGP1, B2M, BCHE, C1QA, C1QC, C1S, C4A, C4B, C6, C7, C8A, C8G, CD14, CD59, CFB, CFHR1, CFHR2, CFI, CNDP1, CP, CPN1, CPN2, CST3, EFEMP1, F12, F13A1, F13B, F5, FBLN1, FGA, FGG, GPLD1, GPX3, GUCA2A, HBB, HBD, HP, HPX, IGFALS, IGFBP4, IGFBP6, ITIH2, ITIH3, KLKB1, LGALS3BP, LPA, LRG1, LTBP2, LUM, LYZ, MASP1, MASP2, ORM2, PF4, PGLYRP2, PI16, PON1, PPBP, PRG4, PROS1, PTGDS, PZP, QSOX1, RBP4, SAA1, SAA2, SAA4, SCGB1A1, SERPINA1, SERPINA10, SERPINA4, SERPINA5, SERPINA6, SERPINA7, SERPINC1, SERPIND1, SERPINF1, SERPING1, THBS1, VTN, VWF, YWHAZ
Column: srep32511-s1.xls-A-_Anova_significant-Gene_names
Caption: Supplementary Information

Paper: PMC5013279
